Paper: PMC6359148
Gene lists read by software from the paper's tables and supplementary files (Rummagene). Names were converted to human gene symbols, whatever the organism studied; row order is not kept.

Column: medicina-55-00020.nxml--Symbol
Caption: proteins may play significant key roles in signal transduction during the progression of CRC (**Table 2**)  Summary of hub proteins in colorectal cancerHub proteinsADNPCEBPBCCND1CD44CDK4CENPACENPHRFC2MYCCENPN
Genes (10): MYC, CCND1, CD44, ADNP, CENPA, RFC2, CEBPB, CENPN, CENPH, CDK4
